Paper: PMC12257496
Gene lists read by software from the paper's tables and supplementary files (Rummagene). Names were converted to human gene symbols, whatever the organism studied; row order is not kept.

Column: FSN3-13-e70581-s001.docx-0-Sensors
Genes (16): RPS19, RPS20, RPS28, RPS27, RPS5, PSMD1, RPS17, RPS26, RPS15, RPS16, RPS23, RPS24, RPS13, RPS21, RPS18, RPS25
